Source: Rummagene, which extracts columns of genes from supplementary tables. Genes are given as human symbols even where the study used another organism, and not in the table's order.

Genes (34): CD24, SPN, ITGAV, CD34, CD69, CD47, CD19, CD44, CD14, DPP4, PTPRC, CD53, FCGR1A, CD48, CD6, ITGB3, CD72, CD59, TFRC, CD9, MME, CD7, CD4, CR2, CR1, ENTPD1, CD46, CD70, CD63, SPTB, FUT4, ITGA2B, CD55, CD22
Column: peerj-10-14260-s002.xlsx-raw_data-Unnamed_2
Caption: Detailed information of study population.Anonymised information of study population including basic information, laboratory test results, Montreal classification, extra-intestinal manifestations, complications and so on  Click here for additional data file

Paper: PMC9586077
